Paper: PMC13533588
Source: Rummagene, which extracts columns of genes from supplementary tables. Genes are given as human symbols even where the study used another organism, and not in the table's order.

Column: CPR-9999-e70278-s002.csv--SYMBOL
Genes (252): A2M, ACSM4, ACTA2, ACVRL1, ADGRA2, ADGRF5, ADGRG6, ADGRL4, ALDH1A2, ANXA2R, APLNR, APOA1, APOA2, ARHGAP24, ARHGDIB, ARID5B, ATP7A, BAALC, BAMBI, BGN, BMP5, C1RL, CALCRL, CARTPT, CCDC3, CCDC81, CCKBR, CD248, CD34, CD48, CD70, CD80, CDC42EP1, CDH13, CDH2, CDH5, CER1, CLDN18, CLDN5, CLEC14A, CLEC1A, CLVS2, COL15A1, COL1A1, COL21A1, COL2A1, COL3A1, COL5A1, COL6A3, COL9A2, COLEC10, CRHBP, CRIP2, CST1, DACT1, DCHS1, DDR2, DIPK2B, DLL1, DLL4, DOCK8, DSCAM, EBF1, ECM1, EDA, ELOVL2, EMP1, EOMES, EPSTI1, ESAM, FAM13C, FAM184A, FCN3, FGF10, FGF17, FGF9, FHOD3, FILIP1L, FLI1, FMN2, FOSL2, FOXA2, FOXC1, FOXF1, GAS1, GASK1B, GBP2, GBP4, GDF15, GIMAP4, GJA4, GJA5, GMFG, GREB1L, GRK5, GSTA1, HAND1, HAND2, HEY1, HGF, HGSNAT, HNF4A, HOPX, HOXA10, HOXA11, HOXA13, HOXA3, HOXA9, HOXB3, HOXB5, HOXB6, HOXB7, HOXB9, HOXC10, HOXC9, HOXD10, HOXD11, HOXD13, HOXD9, HP, IFI16, IGF2, ITGA8, ITPKB, KCNJ2, KCNJ3, KCNK12, KIF13B, KIF26B, KLF8, KYNU, LAMA4, LCA5L, LEF1, LEFTY2, LHX1, LHX2, LIMCH1, LMNTD1, LRRC36, LUM, MAFB, MAML2, MEIS1, MMP2, MMRN1, MMRN2, MSX1, MTURN, MYL7, MYRF, NCR1, NID2, NME5, NOG, NOTCH4, NR0B1, NT5E, NTN1, NTRK2, OAF, OVCH2, PAG1, PCDH17, PCDH9, PCDHGB6, PDGFRB, PDZK1, PECAM1, PIK3IP1, PIK3R5, PITX1, PLAGL1, PLCXD3, PLEKHG1, PLSCR5, PLVAP, PLXND1, PMP22, PPP1R15A, PRND, PRR16, PRRX1, PRSS1, PRSS2, PTH1R, PTPRE, RARB, RGL1, RGS4, RHOJ, RIN2, RIPOR1, RNASE6, RRAS, RSPO2, RSPO3, S100A14, SAMD11, SAMD3, SCARF1, SEMA3C, SERHL2, SHE, SHISAL2B, SIX3, SLC18A1, SLC26A11, SLC39A2, SLC40A1, SLC5A9, SLC9A1, SLIT3, SLITRK6, SLN, SMAD6, SMOC1, SNAI2, SORCS1, SOX6, SOX7, SST, SULF1, SULT1C4, TAL2, TBX15, TBX2, TBX4, TCIRG1, TGFBI, TGM2, THBD, THSD1, TIE1, TIMP3, TMEM100, TMEM127, TNFSF10, TNFSF14, TPBG, TSHZ1, TTC29, TWIST1, UNC13C, UNC5C, VASH1, VEGFA, VTN, WNT2, WNT5A, YPEL2, ZNF503
